Paper: PMC3903541
Gene lists read by software from the paper's tables and supplementary files (Rummagene). Names were converted to human gene symbols, whatever the organism studied; row order is not kept.

Column: pone.0086476.s007.docx-0-Gene_name
Caption: experiments on V5-C2orf62-transfected HEK293T cell lysates. V5-C2orf62 only bound to TTC17-GST beads. See also **Table S1**  (related to Fig. 4 ). Yeast two-hybrid results. 10 positive clones obtained in the yeast two-hybrid screen were identified by sequencing. Clones labeled as “Not relevant” are typical yeast two-hybrid artefacts.(DOCX)  Click here for additional data file
Genes (9): TTC17, JUN, BRD9, NFKB1, RPLP0, USP33, PRKRA, CEP192, SF3B2
